Source: Rummagene, which extracts columns of genes from supplementary tables. Genes are given as human symbols even where the study used another organism, and not in the table's order.

Genes (9): GAPDH, NCAM1, MDK, BDNF, GDNF, SOX2, NOTCH1, STAT3, NGFR
Column: supplementary_materials_tkaf057.docx-1-Gene

Paper: PMC12597033
